Paper: PMC4648611
Gene lists read by software from the paper's tables and supplementary files (Rummagene). Names were converted to human gene symbols, whatever the organism studied; row order is not kept.

Column: cin-suppl.7-2014-123.nxml--MBOOST_TREE
Caption: **Table 5**  Lists of top 10 CpG sties selected by multivariate boosting methodsGENEGFAPALOX12GRB7HOXB2STAT5AAATKGUCY2DMFAP4ERBB2
Genes (8): LMTK1, MFAP4, STAT5A, GUCY2D, GFAP, HOXB2, ALOX12, GRB7

Column: cin-suppl.7-2014-123.nxml--Unnamed_4
Caption: **Table 5**  Lists of top 10 CpG sties selected by multivariate boosting methodsGENEGFAPALOX12GRB7HOXB2STAT5AAATKGUCY2DMFAP4ERBB2
Genes (9): GUCY2D, STAT5A, DNAJC15, ALOX12, GRB7, HOXB2, ERBB2, MFAP4, GFAP

Column: cin-suppl.7-2014-123.nxml--Unnamed_7
Caption: **Table 5**  Lists of top 10 CpG sties selected by multivariate boosting methodsGENEGFAPALOX12GRB7HOXB2STAT5AAATKGUCY2DMFAP4ERBB2
Genes (9): ALOX12, HOXB2, STAT5A, GRB7, MFAP4, LMTK1, ERBB2, GFAP, GUCY2D
